Source: Rummagene, which extracts columns of genes from supplementary tables. Genes are given as human symbols even where the study used another organism, and not in the table's order.

Genes (137): ACVR2B, ANKRD1, ARID1A, ARID3A, BARHL1, BRCA2, BSX, CBX2, CCNA2, CCNE1, CDK9, CENPF, CENPK, CENPU, CHD4, CRABP2, CRIPTO, CRX, DMRT3, DMRTA1, DNMT3B, E2F1, E2F3, E2F7, ELP4, EMX2, ENY2, EZH2, FABP4, FEZF1, FHL2, FOXB1, FOXD3, FOXG1, FOXH1, FOXI3, GATA6, GDF7, GLI3, GTF2A1, GTF2E1, HAND2, HELLS, HES3, HES4, HES5, HESX1, HEYL, HMGA1, HMGA2, HMGB2, HMOX1, HNRNPD, IGF1, IKZF4, IL16, IRF1, ITGB3BP, KMT5C, LHX5, LHX9, LIN28B, LMX1A, MAZ, MCM2, MCM3, MCM5, MCM6, MCM7, MEF2C, MSX1, MYBL2, NACC1, NANOG, NEUROD4, NEUROD6, NEUROG1, NFATC2, NHLH1, NPAS2, NPM1, NR4A1, NR4A2, NR4A3, NR6A1, OLIG3, OTX1, OTX2, PATZ1, PAX3, PAX6, POLR2A, POLR2H, POLR2L, POLR3G, POU4F1, POU5F1, POU5F1B, PRDM14, PTTG1, RCOR2, RFX4, RPL6, RUNX1T1, SALL2, SALL3, SALL4, SATB2, SIRT2, SIX5, SNAI2, SOX1, SOX2, SOX3, SP5, SPI1, TACC3, TBX3, TCEA3, TCF3, TFAP2B, TGIF1, THRB, TIMELESS, TLE4, TP53, TRIM28, TRIP13, UTF1, WNT1, ZBTB18, ZFHX4, ZFP42, ZIC1, ZIC3, ZNF503, ZNF695
Column: MSB-13-946-s005.xlsx-adipose_tissue_-_adult_txt-Gene_Symbol
Caption: genes and extracted average ranks for the transitions investigated here can be found in **Dataset EV3**  Dataset EV3  Click here for additional data file

Genes (73): ABCA2, AEBP1, APBB1, ARNT2, ATF3, BHLHE41, BTG1, CAMK2A, CAMKK2, CBX6, CBX7, CELSR2, CREM, DBP, EMX1, FHL2, FOS, FOSB, FOSL2, GAS7, GPX3, GRIN1, HABP4, HDAC11, HES1, HLF, HMOX1, HR, ICAM1, IGF2, KCNH1, KCNH3, KCNH8, KLF10, KLF6, MEIS2, MYRF, NACC2, NFIL3, NKX2-2, NKX6-2, NR1D1, NR2F2, NR4A1, OLIG1, OLIG2, PARD6A, PDLIM1, PIM1, PSRC1, RBPMS, RFX4, RNF141, RUNX1T1, S100A1, SALL1, SCRT1, SIK1, SOX10, SOX8, ST18, TCEAL6, TCF7L2, TEF, TSPYL2, VEGFA, XBP1, YBX3, YWHAH, ZBTB18, ZNF385A, ZNF483, ZNF536
Column: MSB-13-946-s005.xlsx-brain_-_adult_txt-Gene_Symbol
Caption: genes and extracted average ranks for the transitions investigated here can be found in **Dataset EV3**  Dataset EV3  Click here for additional data file

Genes (83): ACVRL1, ATF3, ATOH8, BACH1, CARHSP1, CDKN2A, CEBPD, CITED4, CREM, DDIT3, DMD, EBF3, EDA, ENG, EPAS1, FABP4, FOSL1, FST, GATA4, GATA6, HAND2, HIC1, HIF1A, HMGA2, ID1, ID3, ID4, IL1B, IL6, IRF1, IVNS1ABP, JARID2, JAZF1, JMJD1C, JUN, KLF2, KLF6, KLF9, MAFB, MAFF, MAP2K3, MDFI, MDFIC, MEIS2, MYRF, NAB2, NFIA, NFKB1, NFKB2, NFKBIA, NFKBIZ, NFYB, NR2F1, NR4A1, NRK, PBX1, PEG3, PIM1, PPARG, RARB, RASD1, RBBP7, RBPMS, RIPK2, RUNX1, SIX5, SMAD6, SMAD9, SMARCA1, SOX9, TBX18, TBX20, TCEAL3, TCEAL4, TCF21, TICAM1, TLE2, TLE4, TRIM22, WT1, ZBTB16, ZFPM1, ZIM2
Column: MSB-13-946-s005.xlsx-cardiomyocyte_txt-Gene_Symbol
Caption: genes and extracted average ranks for the transitions investigated here can be found in **Dataset EV3**  Dataset EV3  Click here for additional data file

Genes (179): AEBP1, AHR, ALX1, ALX4, ANKRD1, ARID5B, ARRB2, ATF1, ATF3, ATF5, ATXN1, BACH1, BCL3, BCL6, BRCA1, BTG1, BTG2, CBX4, CCNA2, CDKN1B, CEBPB, CITED2, CRABP2, CREG1, CREM, DDIT3, EDA2R, EGR1, ELF4, EMX2, ENPP2, EPAS1, EREG, ETS2, FABP4, FGF2, FLI1, FLNA, FOS, FOSB, FOSL1, FOSL2, FOXD1, FOXL2, FOXM1, FSTL3, GATA6, GLI3, HAND2, HBP1, HCLS1, HES1, HMGA1, HMGA2, HMOX1, HOXA10, HOXA11, HOXA9, HOXB5, HOXC6, HOXC8, ICAM1, ID1, ID2, IL31RA, IL6, INHBA, IRAK1, IRF1, IRF6, IRF9, IRX5, JARID2, JDP2, JUN, JUNB, JUND, KCNIP3, KLF10, KLF13, KLF2, KLF4, LBH, LDB2, LHX9, LIF, LITAF, LMCD1, LMX1B, MAFB, MAFF, MALT1, MAMLD1, MAMSTR, MAP2K3, MCM2, MCM3, MCM6, MEF2C, MEF2D, MEIS2, MKX, MSTN, MSX1, MXI1, MYBL2, MYC, MYOCD, NFE2L2, NFIX, NFKB1, NFKB2, NFKBIA, NFKBIZ, NFYB, NOCT, NOTCH1, NR2F1, NR4A1, NR4A3, NTF3, PBX1, PIAS1, PIM1, PITX2, PNRC1, PPARG, PRDM2, PRDM8, PRRX1, PRRX2, PYCARD, RARA, RELB, RFX8, RGMB, RIPK2, RUNX1, RUNX1T1, SHOX2, SMAD3, SMAD5, SMAD9, SMARCA1, SOD2, SOX17, SOX4, SOX9, SREBF1, TBX18, TBX3, TBX5, TCEA3, TCF12, TCF21, TCF7, TCF7L2, TEAD1, TFAP2B, TFAP2C, TFAP4, TGFB1, THRB, TICAM1, TLE3, TLR2, TLR4, TRIB1, TRIM22, TRIP13, TSC22D3, TWIST1, TWIST2, TXNIP, VGLL3, ZEB1, ZEB2, ZNF229, ZNF280D
Column: MSB-13-946-s005.xlsx-fibroblast_of_skin_txt-Gene_Symbol
Caption: genes and extracted average ranks for the transitions investigated here can be found in **Dataset EV3**  Dataset EV3  Click here for additional data file

Genes (78): ABLIM3, ABRA, ANKRD1, ARID5B, ATF5, BASP1, CAMTA1, CBX7, CDKN2A, CITED4, CREB5, CSDC2, CTNND2, DCAF6, ECSIT, ESRRA, EYA4, FHL2, FSTL3, GATA4, GATA6, GPX3, HAND1, HAND2, HEY2, HEYL, HIPK3, HSF1, IGF2, IRX3, IRX5, IRX6, KCNH2, KLHL31, MAF, MAF1, MAFK, MEF2C, MEOX1, MITF, MLX, MRPL12, MSRB2, MYEF2, MYOCD, NACC2, NDUFA13, NFE2L1, NFIC, NKX2-5, NR1H2, PDLIM1, PLA2G1B, POLR2L, PPARGC1B, PPP1R13L, PTPRU, RORB, RUNX1T1, S100A1, SMYD1, SNAI2, SOX17, SOX18, SOX2, SOX4, SRF, TBX20, TBX5, TCF15, TFAP2C, TNNI2, TRIB3, TXNIP, YBX3, ZEB2, ZNF208, ZNF219
Column: MSB-13-946-s005.xlsx-heart_-_adult_txt-Gene_Symbol
Caption: genes and extracted average ranks for the transitions investigated here can be found in **Dataset EV3**  Dataset EV3  Click here for additional data file

Genes (71): ABCA2, ARNT2, ARRB2, ATF3, ATF5, BHLHE41, BTG1, CAMK2A, CAMTA2, CAVIN1, CBX7, CELSR2, CITED2, CREBL2, CRTC1, EGR3, ELK1, EMX2, FGF2, FHL2, FOS, FOXQ1, GPX3, GRIN1, HABP4, HES1, HLF, HMGB2, HMOX1, ID1, IRF1, KAT2A, KAT2B, KCNH3, KCNIP3, KLF10, KLF2, MAPRE3, MEIS2, MYC, MYRF, NFIL3, NFKBIZ, NPM1, NR4A1, OLIG1, PSRC1, RBPMS, RFX4, S100A1, SOX10, SOX9, ST18, TCEAL2, TCEAL3, TCEAL5, TCEAL6, TCF7L2, TEF, THRA, TNFRSF1A, TRIB1, TSPYL2, XBP1, YBX3, YWHAH, ZBTB18, ZIC1, ZNF483, ZNF488, ZNF727
Column: MSB-13-946-s005.xlsx-hippocampus_-_adult_txt-Gene_Symbol
Caption: genes and extracted average ranks for the transitions investigated here can be found in **Dataset EV3**  Dataset EV3  Click here for additional data file

Genes (105): ACTL6B, ARNT2, ARX, ASCL1, ASXL3, ATF5, BCL11A, BHLHE22, BTG2, CBFA2T2, CBX5, CEBPB, CELSR2, CITED1, CSRNP3, CTNND2, CUX2, DCC, DDIT3, DLX1, DLX2, DLX5, DLX6, DPF1, E2F5, EBF4, EGR1, ELAVL2, EMX1, EMX2, EOMES, ETS1, FOSB, FOSL2, FOXG1, GRIN1, HES6, HEY1, HIF1A, HMGA2, HMOX1, HSF2, ID4, INSM1, KDM1A, LHX2, LHX6, MAFB, MAPK8IP1, MED17, MEF2C, MYC, MYCN, MYT1, MYT1L, NEO1, NEUROD1, NEUROD2, NEUROD6, NEUROG2, NFKBIA, NR2E1, NR2F1, NR2F2, OTX1, PATZ1, PAX6, PBX1, PDCD4, PKIA, PML, POU3F2, POU3F4, PRDM8, RCOR2, RUNX1T1, SALL1, SATB2, SCRT2, SMARCB1, SMARCD3, SOX11, SOX2, SOX21, SOX4, SOX5, SOX9, TBR1, TCEAL2, TCEAL5, TCEAL6, TCF4, TFE3, TGFB1, THRA, TSC22D3, USF1, VAX1, XBP1, YWHAQ, ZBTB18, ZBTB6, ZCCHC12, ZNF711, ZNHIT3
Column: MSB-13-946-s005.xlsx-human_neuron_samples_txt-Gene_Symbol
Caption: genes and extracted average ranks for the transitions investigated here can be found in **Dataset EV3**  Dataset EV3  Click here for additional data file

Genes (59): ARRB1, ARRB2, ATF4, BATF, BHLHE41, BTG1, CD80, CD86, CEBPA, CRABP2, CREBL2, CREG1, DBP, EGR2, ETS2, FABP4, FOS, FOSL2, GCLC, GNPTAB, HDAC7, HMGA1, HTT, IL10, IL1B, IRF1, IRF5, KLF2, LYL1, MAF, MAFB, MAGED1, MEF2A, MITF, MYC, NFAM1, NFKBIA, NFKBIZ, NR1H3, NR4A3, PPARGC1B, PRDX3, PYCARD, RUVBL1, SFMBT2, SLC11A1, SNAI3, SPI1, TFEC, TGFBR1, TNF, TSC22D3, USF2, VAV1, ZEB2, ZNF366, ZNF385A, ZNF438, ZNF589
Column: MSB-13-946-s005.xlsx-macrophage_txt-Gene_Symbol
Caption: genes and extracted average ranks for the transitions investigated here can be found in **Dataset EV3**  Dataset EV3  Click here for additional data file

Genes (101): ANKRD1, APBB2, ARRB2, BACH1, BHLHE41, BTG1, BTG2, CAT, CDK4, CDKN1B, CDKN1C, CDKN2A, CEBPD, CREB1, CREB3L1, CREM, CUX1, CYTL1, DDIT3, EBF4, ETS1, FOS, FOSB, FOXF1, FOXO1, GATA6, GPX3, GTF2IRD1, HAND2, HCLS1, HIF3A, HMOX1, HOXA10, HOXA11, HOXA13, HOXA9, HOXB6, HOXB7, HOXC10, HOXC6, HOXC8, HOXC9, ICAM1, ID2, IGF2, IKZF4, IL1B, INHBA, IRAK3, IRF1, JARID2, JDP2, JUNB, KLF15, KLF2, KLF3, KLF4, LBH, LIF, LMCD1, LMO3, MAMLD1, MEF2B, MEIS1, MIXL1, MSRB2, MYOCD, MYRF, NDN, NFKB1, NFKB2, NFKBIA, NFKBIZ, NOCT, NOTCH3, NR2F1, NTF3, PIAS1, PITX1, PITX2, PLAGL1, PPARG, PRDM2, PRRX1, PTPRU, RASD1, RCOR1, RCOR2, SOD2, SOX18, TBX2, TBX20, TBX3, TICAM1, TLE2, TNFSF4, TRIB1, TRIB3, TWIST1, ZBTB16, ZFP36L2
Column: MSB-13-946-s005.xlsx-mesenchymal_stem_cell_of_umbili-Gene_Symbol
Caption: genes and extracted average ranks for the transitions investigated here can be found in **Dataset EV3**  Dataset EV3  Click here for additional data file

Genes (34): ABRA, ANKRD1, CAND2, CAVIN4, CEBPB, DCAF6, EYA4, FLII, FOXO1, HOXC10, HOXC9, KLHL31, LMCD1, MAFF, MAMSTR, MITF, MYF6, MYOD1, MYOG, NEDD4, NFIC, NR1D1, PDLIM1, PRRX1, RORC, S100A1, SIX1, SMYD1, SOD2, TCEA3, TEAD4, TP63, VGLL2, YBX3
Column: MSB-13-946-s005.xlsx-skeletal_muscle_-_adult_txt-Gene_Symbol
Caption: genes and extracted average ranks for the transitions investigated here can be found in **Dataset EV3**  Dataset EV3  Click here for additional data file

Paper: PMC5658700
